Paper: PMC6057105
Source: Rummagene, which extracts columns of genes from supplementary tables. Genes are given as human symbols even where the study used another organism, and not in the table's order.

Column: fped-06-00200.nxml--Causative_gene
Caption: In line with other SRNS studies (9, **1**)  Mutation screening resultsNPHS2WT1NPHS1SMARCAL1PLCE1ADCK4COL4A5LMX1BINF2LAMB2COQ6MYO1EPTPROTRPC6CLCN5COQ2PAX2ACTN4COL4A3OthersAll
Genes (19): COQ6, NPHS1, SMARCAL1, ACTN4, NPHS2, TRPC6, COQ8B, COL4A3, LAMB2, LMX1B, PLCE1, PTPRO, WT1, COL4A5, INF2, COQ2, PAX2, MYO1E, CLCN5
